Paper: PMC9255917
Source: Rummagene, which extracts columns of genes from supplementary tables. Genes are given as human symbols even where the study used another organism, and not in the table's order.

Column: DataSheet1.docx-1-Protein
Caption: Click here for additional data file
Genes (19): CNR1, CNR2, FABP6, GAPDH, GCG, GPBAR1, GPR55, HMBS, IL6, NR0B2, NR1H4, SLC2A2, SLC5A1, TJP1, TNFRSF11A, TNFRSF11B, TNFSF11, TRAP, TRPV1
